Source: Rummagene, which extracts columns of genes from supplementary tables. Genes are given as human symbols even where the study used another organism, and not in the table's order.

Genes (31): ACP5, CCL18, CCL2, CCL22, CCR2, CD163, CD68, CHIT1, COX20, CRABP2, CSF1R, CXCL8, GLA, GM2A, IL10, IL1B, IL1RN, IL6, ITGAX, ITGB5, LILRB4, LIPA, MRC1, MSR1, PLA2G15, PLA2G7, SIGLEC1, SLC38A6, TGFB1, TLR4, TNF
Column: PHY2-5-e13183.nxml--Symbol
Caption: the M1‐like and M2‐like phenotype. The list of macrophage‐specific markers is presented in Table **5**  mRNA markers of macrophages in human adipose tissue based on previously published data (Capel et al. 2009; Ahlin et al. 2013; Hill et al. 2014)ACP5CCL22CD68CD163CHIT1CRABP2CSF1RGLAGM2AIL1RNLILRB4LIPAMRC1MSR1PLA2G7PLA2G15SIGLEC1SLC38A6CCL2TNFIL8COX20IL6IL1BITGAXTLR4CCR2IL10TGFB1CCL18ITGB5

Paper: PMC5350184
